Paper: PMC7058537 (part 2 of 2)
Gene lists read by software from the paper's tables and supplementary files (Rummagene). Names were converted to human gene symbols, whatever the organism studied; row order is not kept.

Column: 41588_2019_564_MOESM3_ESM.xlsx-Table7-Complex_TADs-Unnamed_3
Caption: Previous reports have indicated that TADs are a largely cell-type-invariant feature of genome organization4,**1**  Supplementary Tables 1–11
Genes (833): ACAP2 ACBD3 ACCS ACKR3 ACSL1 ACTA1 ACTA2 ADAM15 ADAM32 ADAM9 ADAMTS9 ADAMTSL1 ADAMTSL5 ADAR ADRB1 AGR2 AGR3 AGRN AHCY AHR AKAP7 AKR1C1 ALDH3B2 AMOT ANGPTL6 ANK3 ANKRD29 ANKS1A ANKS1B APBA1 APC2 APLP1 APOL2 APTX AR ARGLU1 ARHGEF28 ARID1B ARID5B ARL4A ARRDC3 ASIC1 ASIC2 ASNS ASPM ATG16L2 ATG4D ATG5 ATL2 ATP1B3 ATP2B1 ATP8B1 ATP8B4 ATXN10 AUTS2 B4GALT4 BAG4 BANP BBS9 BCAR3 BCKDHB BCL11A BEND5 BEND7 BICC1 BICD1 BICRA BMP2 BMP8A BMP8B BMS1 BNC2 BOD1L1 BSG BTBD3 BTN2A1 BUB3 C11orf24 C11orf58 C12orf75 C1orf174 C2CD4B C5orf22 CABLES1 CACNA1A CACNA1G CADPS CALCOCO1 CALR CAMKK2 CAMTA1 CAND1 CASTOR1 CASZ1 CBLB CBLL1 CCDC148 CCDC158 CCDC71L CCDC91 CCL8 CCNL1 CCSER1 CCT4 CCZ1B CD109 CD300LF CD5L CDH13 CDHR4 CDK5RAP2 CEP112 CEP57L1 CEP68 CFAP410 CFAP418 CHD6 CHIT1 CHMP5 CHMP6 CHRD CHRM3 CHRNA9 CHST3 CHST7 CHST9 CIB2 CIBAR2 CKS1B CLEC16A CLSTN2 CNN2 CNR1 CNTN1 CNTNAP2 COL8A2 COL9A1 COMMD2 COMMD3-BMI1 CPA6 CPAP CRY1 CRYGS CRYZL1 CTNNA3 CTSW CXCR4 CYB5A CYP1B1 CYP26B1 CYP7B1 CYRIB CYYR1 DAB2 DAP3 DBR1 DBX2 DCTD DDX47 DDX6 DDX60 DDX60L DEXI DGKG DHX30 DIS3L2 DISP1 DLGAP1 DLK2 DMRT2 DNAH14 DNAJA1 DNAJC15 DNAJC18 DNAJC5B DNAJC6 DNLZ DPF2 DPM2 DPY19L2 DR1 DRC8 DSC2 DTNBP1 DUSP10 DYRK1A E2F8 ECI2 EFCAB13 EFHC1 EFHC2 EFHD2 EFNA4 EFNB1 EGLN3 EGR1 EHF ELF3 ELF5 ELOA2 ELP2 EMP1 EMX2 ENAH ENG ENOX1 EP300 EPDR1 EPHA4 ERC1 ERG ERG28 ERRFI1 ESRRB ETS1 ETV5 EVC EXOSC2 EYA3 EYA4 EZH2 FAM241B FAM32A FAM43A FAM78B FBLN2 FBN1 FBP1 FBXL12 FBXO32 FCER2 FCHSD2 FCN3 FGD2 FHIT FKBP11 FMR1NB FN1 FNBP1L FOCAD FOSL1 FOXL1 FOXN4 FOXP1 FOXP2 FPGS FRMD3 FRMD8 FZD1 FZD4 GABPB1 GADD45B GAL GAMT GAN GAPDH GATA3 GCH1 GCK GFRA1 GJC3 GLDC GLIS3 GLO1 GLS2 GLT1D1 GMPR GMPS GOLIM4 GORASP2 GPR107 GPR153 GPX1 GRK3 GSN GSTT1 GTF2H5 GTF3C1 GTPBP2 GUCY1A2 GYG1 H4C8 HAUS8 HBP1 HDAC9 HHIP HIP1 HIPK3 HLA-DRA HLTF HMGA2 HMGB3 HMGXB4 HNRNPU HOMER1 HOXC10 HRG HSPA12A HSPB8 HYCC1 IER2 IFNE IGF1 IGFALS IKZF3 IL12RB1 IL15 IL1B IL6ST IMMP2L INHBA INPP5K IPCEF1 IPO11 IRF2BP2 IRF8 ISCA2 ISG15 ITM2B ITPK1 ITPKB IZUMO4 KANSL1 KATNA1 KATNAL2 KCNE4 KCNG3 KCNH7 KCNIP2 KCNIP4 KCNJ11 KCNN2 KCTD1 KCTD18 KIAA0040 KIAA0513 KIAA1614 KIF26A KIF26B KIF2B KIRREL3 KITLG KLF6 KLF9 KLHL13 KLHL24 KLHL5 KMT5B KPNA7 KRT5 KRT8 LAMB3 LAMP5 LBH LDB2 LDB3 LEMD1 LEPR LILRB2 LIPF LMO4 LMOD1 LNX1 LPAR6 LPGAT1 LPIN1 LRP1B LRRC59 LRRN1 LSM1 LUZP2 LY86 LY9 LYRM9 MAFF MAGEF1 MAGI2 MAN2B1 MAP7 MAPK10 MAPKAPK3 MARK1 MBTPS1 MC4R MDFIC MED13 MED13L MED30 MEIS2 MGAT4C MICAL2 MICU1 MID1 MIEN1 MITF MIXL1 MLLT1 MLLT3 MMD MME MOCOS MPPE1 MRPL18 MRPS26 MS4A2 MS4A6A MSC MSI2 MSR1 MSRB3 MT1X MTCH1 MTMR7 MTNAP1 MTO1 MTPAP MTX2 MVB12B MYCBP N4BP1 NAA38 NAALADL1 NAV1 NAV3 NBPF3 NCBP3 NCF4 NCKAP5 NDUFAF5 NDUFS4 NDUFS5 NDUFV2 NECTIN1 NEK9 NELL2 NF1 NFU1 NHERF1 NIBAN2 NIPBL NKAIN1 NLRP1 NMNAT3 NMUR2 NOM1 NOMO2 NOS2 NOX3 NPEPPS NPVF NR5A1 NRF1 NRG3 NRG4 NRIP3 NTAQ1 NTRK2 NTRK3 NUDT7 NUF2 NUP50 NUP58 NUS1 OASL OGA OLFM2 OPA1 OPHN1 OR4M2 ORC2 OSBPL11 OSBPL5 OSBPL8 OTOGL OTUD1 OTUD4 OTUD7B OVOL1 OXR1 P2RX7 PABIR1 PACRGL PAEP PAK1 PAK2 PAPSS2 PARD3B PARVA PARVG PAX5 PBX1 PCBP1 PCGF6 PCMT1 PCNX1 PCNX3 PDCD1LG2 PDCD6IP PDCL3 PDE4B PDE4C PDE4D PDHX PERP PEX14 PFKL PFN2 PGBD5 PGM2L1 PHF14 PHOX2A PID1 PIEZO2 PIGX PIK3R5 PIMREG PITPNB PIWIL4 PJA1 PLAC1 PLAT PLCL2 PNMA1 POC5 POFUT1 POLE4 POLR3B POPDC2 POU3F1 PPCDC PPFIA2 PPM1D PPP1R12A PPP1R12B PPP1R14B PPP1R2 PPP2R2C PPP2R5C PPP4R3A PRELID3A PREX2 PRICKLE2 PROM2 PROX1 PRPF18 PRPF3 PRPSAP2 PRRT1 PRSS22 PRSS3 PRUNE2 PSMD1 PTEN PTHLH PTK2 PTP4A3 PTPN1 PTPRC PUS1 PVRIG PXN QKI QTRT1 R3HDM1 R3HDM2 RAB20 RAB6A RAD18 RAD23A RAI2 RALGPS1 RALGPS2 RAN RAP1B RAPGEFL1 RASGEF1B RASL11B RBBP8 RBFOX2 RBM39 RBM6 RBP4 RBX1 RCBTB2 RCL1 RCOR1 RDH10 RELT REPS2 REXO1 RFLNB RFX3 RGS16 RGS17 RHOT1 RHOU RLN3 RMI2 RNF112 RNF144B RNF169 RNF213 RNF34 ROBO1 RORA RP2 RPA1 RPL27A RPS15A RPS27L RPS6KA4 RPS6KC1 RRP1 RSPH1 RTL6 RTN4 RUNX1 RUNX3 SACK1B SAMD5 SAXO6 SCGB1D4 SCMH1 SCP2 SDR16C5 SEC13 SEC16A SEMA3C SEMA6D SEPHS2 SEPSECS SERBP1 SERPINE2 SETD1B SETD2 SETD7 SF3B2 SFRP1 SGTA SHISA4 SIK1 SIL1 SIPA1L2 SIRAL2 SLC10A3 SLC22A16 SLC22A3 SLC24A2 SLC25A4 SLC25A44 SLC28A1 SLC29A3 SLC2A1 SLC35F1 SLC35H1 SLC60A2 SLC7A11 SMAD2 SMAD7 SMARCA2 SMARCC1 SMCO4 SMG6 SMIM29 SMU1 SMUG1 SMYD2 SND1 SNRNP40 SNX10 SNX3 SOCS2 SORBS2 SOX9 SPATS1 SPCS1 SPPL2A SQOR SRPK2 SS18L1 SSH2 SSTR3 STAC STING1 STK17B STMN2 STOM SUDS3 SUGP1 SULF1 SULF2 SULT1C2 SUOX SYAP1 SYNDIG1 SYNDIG1L SYT16 TAFA3 TAMALIN TAX1BP1 TBC1D1 TBCC TBK1 TBL1XR1 TCF20 TEFM TERF2IP TES TFEC TIAM1 TIMD4 TIMM17A TIMM29 TINAG TINAGL1 TJP1 TJP2 TLE2 TM4SF1 TMEM106B TMEM117 TMEM131 TMEM164 TMEM17 TMEM179 TMEM216 TMEM222 TMEM273 TMEM74 TMEM87B TMSB10 TMTC1 TMX4 TNFAIP2 TNFRSF9 TOMM7 TOR1AIP1 TOX3 TP53BP2 TPSD1 TRAF5 TRAPPC11 TREM1 TRIB2 TRIM26 TRIOBP TRPC1 TRPC4AP TRPS1 TSPAN13 TSPO2 TTC17 TTLL10 TUBA3D TUFT1 TWF1 TXNL1 UBALD2 UBAP2 UBE2E3 UBE2Q1 UBE4A UBQLN2 UBXN10 UCHL1 UCP3 UEVLD UFM1 UGCG UMODL1 UNC93B1 URB1 URI1 USP20 USP6NL UTP4 UTRN VAPA VASH2 VPS13B VPS13C VPS16 VPS37A VPS37C VPS41 VSNL1 VSTM2A VWA8 WAPL WARS1 WDFY1 WDR41 WDR5 WDR76 WNT2B WNT9A XBP1 XPNPEP1 YAP1 YBX3 YWHAQ ZBED2 ZBTB7C ZBTB8B ZBTB9 ZC2HC1A ZDHHC14 ZEB1 ZFAND3 ZFAT ZMAT4 ZNF2 ZNF281 ZNF322 ZNF326 ZNF385D ZNF429 ZNF431 ZNF438 ZNF441 ZNF470 ZNF486 ZNF491 ZNF521 ZNF563 ZNF664 ZNF683 ZNF699 ZNF700 ZNF708 ZNF844 ZSCAN5A ZZEF1

Column: 41588_2019_564_MOESM3_ESM.xlsx-Table7-Complex_TADs-Unnamed_5
Caption: Previous reports have indicated that TADs are a largely cell-type-invariant feature of genome organization4,**1**  Supplementary Tables 1–11
Genes (853): AADAC AADAT ABCD3 ABHD12 ABRAXAS2 ABTB3 ACAA2 ACAP2 ACBD3 ACSS2 ACTA1 ACTG2 ACTR3 ADAMTS1 ADAMTS20 ADAMTS6 ADAMTSL1 ADCY1 ADCY7 ADIPOR2 AFAP1 AGPAT4 AHNAK2 AK2 ALDH1B1 ALDH3A1 ALDH3B2 ALPK2 ALYREF ANKFN1 ANKRD49 ANKRD9 ANO3 ANO4 ANO6 AP3M2 APCDD1 AQP7 ARAP1 AREL1 ARF1 ARFGAP3 ARHGAP29 ARID1B ARID2 ARID5B ARL4A ARMC2 ARSB ASAH1 ASAH2B ASB13 ASIC1 ATAD3B ATF1 ATF7IP ATOH8 ATP23 ATXN10 ATXN7 B3GALT5 B3GNT2 BANF1 BANP BBLN BBX BCL2L14 BDH1 BEND6 BMAL1 BMP2K BMP8A BRIP1 BRPF3 BTBD9 C10orf67 C16orf95 C1GALT1 C2CD4A C3orf18 C3orf70 C9orf85 CAB39L CABP1 CACNA1A CACNA1D CAMSAP2 CAND1 CAP1 CAP2 CAPN7 CAPZA2 CARD8 CASP3 CAV2 CBLL1 CBR4 CBX1 CBX5 CCDC122 CCDC157 CCDC178 CCDC51 CCDC59 CCDC7 CCDC82 CCN6 CCNL1 CCSER2 CCT2 CCT6B CD1A CD1C CD274 CD36 CD44 CD82 CDC25A CDC37 CDC42EP1 CDH2 CDK1 CDK13 CDK19 CDK5R1 CDKAL1 CDKL5 CDKN2B CDKN2C CDNF CDR2L CELF2 CELF4 CFL2 CGN CH25H CHMP2A CHMP4B CHMP5 CHRNA7 CHST3 CKB CNEP1R1 CNOT11 CNOT2 COA4 COG2 COL12A1 COL14A1 COL18A1 COMMD2 COMMD9 COQ4 CPA4 CPPED1 CPQ CPSF6 CREB3L1 CREB5 CTDSPL CTIF CTPS1 CTSC CTTN CTTNBP2 CUEDC1 CUL3 CUL5 CXCR4 CYB561 CYFIP1 CYP19A1 CYP2C18 DAAM2 DAP3 DARS1 DCX DDX11 DDX17 DDX42 DGKA DHTKD1 DIPK2A DIRAS1 DIRAS3 DISP3 DKC1 DLEU7 DMRTA1 DNAH1 DNAH14 DNAJC10 DNAJC5B DNAL4 DNM1 DOCK10 DOLK DOLPP1 DPM1 DST DUSP10 DUSP6 DYNC1I2 DYNC2LI1 DYNLT1 DYNLT5 DYRK1A DYRK2 ECE1 ECSCR EDA EDIL3 EDNRA EEPD1 EFEMP1 EFR3A EHBP1 EHHADH EIF1AD ELFN2 ELL ELOB ELOVL5 ENO1 ENPP1 EPB41L1 EPC1 ERAS ERCC8 ERGIC2 ERMP1 ESM1 ESR1 ESRRG ETAA1 ETS1 ETS2 ETV1 ETV6 EXOSC3 FABP5 FAF1 FAM107B FAM110B FAM114A1 FAM124B FAM241B FANCE FAR1 FAT1 FBRSL1 FBXO36 FBXW5 FER1L6 FGL1 FHL3 FIGN FJX1 FLRT1 FLRT3 FLVCR2 FMN2 FNDC3A FOXF1 GAL GALNT14 GALNT17 GALNT2 GART GAS1 GATM GBA3 GBE1 GBP6 GCNT4 GCSAM GET1 GFRA1 GGPS1 GIT2 GLDN GMEB1 GNA11 GNA14 GNAL GNLY GOLGA3 GOSR1 GPNMB GPR108 GPR12 GPSM1 GRHL2 GRIK4 GRIP1 GSE1 GTF3A GYPE H1-5 H2AJ H2BC13 H3-3A H6PD HBS1L HDAC9 HELQ HGF HIP1R HMBS HMG20B HMGA1 HNF4G HNMT HOOK3 HOXA4 HOXB1 HOXC12 HPGDS HPS5 HSBP1 HSD17B7 HSDL2 IFIT2 IFNAR2 IFT27 IGSF10 IKZF4 IL13RA1 IL20RA IL27 IL33 ILDR2 ILF3 IMPDH1 INCENP INTS7 IQCN IQGAP2 IQGAP3 IRAK3 IREB2 IRF2BPL IRX6 ITGAX ITPR1 JAG2 JAK2 JMJD6 KAT6B KCNAB2 KCNE3 KCNH8 KCNK2 KCNMB4 KCTD14 KCTD3 KDM4A KDM4C KDR KHDRBS3 KIAA0825 KIAA1614 KIAA2013 KIT KITLG KLF9 KLHL25 KLHL26 KLHL36 KLHL8 KNOP1 KRABD4 KYNU LACTB LAMA3 LAMC1 LAMP5 LAMTOR4 LANCL2 LAP3 LARP1 LCN12 LDHA LEMD3 LGR6 LHFPL6 LIG4 LITAF LMX1A LPAR2 LPP LRATD1 LRRC3 LRRC58 LRRC61 LRRTM4 LYG1 LYPD1 LYVE1 MACC1 MACF1 MACROD2 MAF MAGI3 MAMLD1 MAN1A1 MAP3K1 MAP3K13 MAPKAP1 MCAM MCMDC2 MCU MDH1B MDH2 MED27 MET METTL2B MEX3D MGST2 MIMS1 MINPP1 MKKS MLLT3 MMP10 MMP17 MN1 MNT MOB3A MORN1 MRPL2 MRPL21 MRPL44 MRPL55 MRPS22 MRPS7 MSC MSL3 MSRB1 MST1 MSTO1 MTAP MTMR14 MYH13 MYO18A MYO18B MYO1D MYO5A MYO6 MYO9B MYRFL NACC2 NADK NAGK NALF2 NAMPT NANOS1 NANOS3 NAT1 NAV2 NBAS NBPF1 NCAPG2 NDC1 NDUFA8 NDUFB4 NDUFB7 NEK7 NEO1 NET1 NEURL3 NF2 NFAM1 NFASC NFE2 NFE2L3 NFIC NFYC NGB NHSL3 NLRP1 NME1-NME2 NOL11 NOTCH1 NPEPPS NPY NQO1 NR5A2 NRBF2 NRN1 NRP1 NRROS NSL1 NT5C2 NTMT1 NTN1 NTN4 NTRK2 NUDT7 NUFIP1 OAT OAZ2 ODC1 OGFRL1 OR2AT4 OR2S2 OR7C1 ORAI1 OS9 OSMR OSR1 P2RY2 PACRG PACSIN2 PAFAH1B1 PANK1 PAWR PCNX3 PDCD4 PDE1A PDE1B PDHA1 PDS5A PEAK1 PELI1 PELI3 PEX12 PEX39 PFKFB4 PHACTR4 PHC3 PHF13 PHF20 PHF21B PHTF1 PHYH PIP5K1C PIP5KL1 PIPOX PISD PJA1 PKLR PKN1 PKP2 PLCB4 PLCL1 PLEKHG1 PLS3 PMAIP1 PNPLA8 PODNL1 POGK POLD3 POMT1 PPARA PPEF1 PPIH PPP1R12A PPP1R12B PPP1R2 PRAM1 PRIMA1 PRKCI PRNP PRRT1 PRTFDC1 PRXL2C PSCA PSD2 PSMD9 PSMG1 PSMG2 PTAR1 PTBP3 PTCH1 PTMA PTP4A2 PTPN14 PTPN2 PTPN22 PTPRD PURA PWP1 QRFP QTGAL RAB11FIP2 RAB38 RAB3IP RAB41 RABGAP1 RAD51C RARA RASA2 RBM45 RBP5 RCC1 RCE1 RCN2 RCOR3 REPS1 RFC5 RFX3 RFX8 RGL1 RHCE RHCG RHEX RHOBTB1 RHOD RIMOC1 RIN1 RIPOR3 RNF145 RNF150 RNF152 RNF24 RNF34 RNF7 RNLS RPA3 RPAP2 RPL37A RPL38 RPL39L RPS6KA1 RPS6KA2 RRM1 RSPO2 RUNX1 RUSC2 RWDD4 RYBP S100A10 S100A16 SAMD12 SAMD9 SCAMP3 SCG2 SCGB1A1 SCO1 SCYL1 SEC14L4 SEC16B SEMA6A SERHL2 SERPINE1 SERPINH1 SETD9 SFRP1 SGK1 SGK2 SH3BP1 SH3RF3 SHC4 SHFL SHISA3 SHOX2 SIK1 SINHCAF SIPA1L2 SLC12A9 SLC16A7 SLC18A2 SLC1A2 SLC24A5 SLC25A26 SLC27A2 SLC29A3 SLC35F3 SLC38A1 SLC38A10 SLC38A4 SLC38A7 SLC38A9 SLC44A2 SLC44A3 SLC6A1 SLCO2B1 SLCO5A1 SMAD1 SMAD2 SMAD7 SMIM19 SMYD3 SNAP25 SNRNP48 SNRPC SNUPN SNX13 SNX25 SNX32 SNX9 SOBP SOD2 SORBS2 SOX1 SOX13 SOX18 SP2 SPC24 SPG7 SPIN3 SPOCD1 SPP2 SPRED1 SPZ1 SRD5A3 SRF SRP9 SRR SRRD SRSF12 SRSF7 SSTR2 ST6GAL1 ST6GALNAC4 STAB2 STAC STAU2 STIM2 STMN2 STN1 STXBP5 SUB1 SUCLG2 SULF1 SULF2 SUPT3H SUSD4 SYBU SYNE2 SYNM SYNPR SYT1 SYT11 TAB2 TAF8 TAOK1 TAPT1 TARS2 TAX1BP1 TBC1D14 TBK1 TBXA2R TCIM TCP11L2 TERF1 TEX19 TGFA TGFB3 THAP5 THOC5 TIAM2 TIPE3 TLN2 TM2D2 TMEM106B TMEM120B TMEM132B TMEM156 TMEM168 TMEM200C TMEM209 TMEM221 TMEM240 TMEM26 TMEM260 TMEM45B TMEM65 TMEM98 TMTC2 TNFRSF17 TNS4 TOB1 TOB2 TOP2A TPBG TPCN2 TPM1 TRA2B TRAK2 TRAPPC10 TRAPPC11 TRIM4 TRPM2 TRPM3 TRPV1 TSC22D2 TSHZ3 TSNARE1 TTC24 TTYH1 TUFT1 TWIST1 TWIST2 TXN2 UBAP2 UBE2E1 UBE2T UBE3D UCHL1 UNC79 UPK3A URGCP UROC1 USP48 USP8 VEPH1 VHL VPS37B VPS41 WDR53 WDR83 WDSUB1 WNT11 WNT2 WNT9A WRAP53 WSCD1 XPR1 XXYLT1 YJU2B ZBTB9 ZCRB1 ZDHHC14 ZFAND3 ZFYVE1 ZMAT3 ZMAT4 ZNF143 ZNF185 ZNF205 ZNF208 ZNF212 ZNF263 ZNF281 ZNF32 ZNF420 ZNF496 ZNF516 ZNF519 ZNF521 ZNF572 ZNF676 ZNF684 ZNF695 ZNF728 ZNF729 ZNF75D ZNF77 ZNF81 ZSCAN18 ZSWIM4 ZSWIM6

Column: 41588_2019_564_MOESM3_ESM.xlsx-Table8-Deletions_LADs-Unnamed_3
Caption: Previous reports have indicated that TADs are a largely cell-type-invariant feature of genome organization4,**1**  Supplementary Tables 1–11
Genes (44): ABCA1 AGPAT4 ARHGAP24 C1GALT1 CCDC39 CYP26A1 CYTIP DDX10 DLG2 EPB41L4A FAM78B FBXO4 GARIN6 GGACT GNB5 GPR158 GRIA3 HINT3 JUN KCNN2 LAMP2 LRRC40 MCTP1 MED10 NBN NLN OTUD4 PGRMC2 PIP4P2 PLPP3 PRDM5 PROX1 PTPN3 RRAS2 RUNX1T1 SAMD5 SLC39A8 TNFSF13B TPGS2 TXNDC5 UNC13C VIP WDFY3 ZC3H15

Column: 41588_2019_564_MOESM3_ESM.xlsx-Table8-Deletions_LADs-Unnamed_5
Caption: Previous reports have indicated that TADs are a largely cell-type-invariant feature of genome organization4,**1**  Supplementary Tables 1–11
Genes (46): ACTR6 APBB1IP ARHGAP24 C11orf87 CALB1 CCL28 CELF4 CENPF CYP2C9 CYP2J2 DNAJC19 DPY19L4 EED EXOSC9 FAM171B FEM1C GLUD2 GPR161 HIKESHI IRS2 ITGBL1 MAST4 NEDD4 NFKB1 PACRG PDE3B PRKAA2 PTGER3 RHOBTB3 RPA3 RSPO3 SASH1 SCAF8 SCLT1 SEMA5A SLC10A6 SLC10A7 SLC35B3 SRP19 SVEP1 TAL2 TRIQK UST WDR72 WDSUB1 XIAP

Column: 41588_2019_564_MOESM3_ESM.xlsx-Table9-Duplications_LADs-Unnamed_3
Caption: Previous reports have indicated that TADs are a largely cell-type-invariant feature of genome organization4,**1**  Supplementary Tables 1–11
Genes (58): ADAMTS3 AGPAT4 ANKFN1 ANKRD17 ANKRD33B ATOSA ATOX1 CAMK2D CARF CCBE1 CCNJL CD55 CNTN3 CTNNA3 CYP7B1 DLG2 DTHD1 FAM133B FRMD3 GHR GLYATL1 GPR158 H2AJ JAM2 KCNN2 LUZP2 LY96 MSC MTHFD1L NAPEPLD NLN P2RY1 PATE3 PGR PLXDC2 PRKD1 PWWP2A RAP2A RASSF10 RDX RNF180 RPGR RPL15 RUNX1T1 SEMA4A SLC28A3 SNX7 SOX5 SRP19 TAFA1 TMEM215 TNFSF10 TRIM2 TWF1 UBXN4 ZCCHC4 ZFAND5 ZNF32

Column: 41588_2019_564_MOESM3_ESM.xlsx-Table9-Duplications_LADs-Unnamed_5
Caption: Previous reports have indicated that TADs are a largely cell-type-invariant feature of genome organization4,**1**  Supplementary Tables 1–11
Genes (60): AFP ALDH1A1 ANKRD17 ARHGAP20 ARL6IP5 ATP10B BIRC3 C17orf67 CD46 CHMP5 CYYR1 DCHS2 DNAH5 DNAJC1 DTX4 ETS1 FCRL3 FRG2C GABRB2 HERC4 IPO5 KCNN2 KIF18A LRRC39 MAST4 MC4R ME3 MYCT1 NELL2 NLGN1 NMUR2 NTRK2 OR13A1 OTC PACRG PARD3B PDE3B PDE7A PDSS1 PGM2 PI15 PPWD1 PRSS23 RAP2B RARB RELN RERG SAMD9 SCFD1 SREK1 STIM2 SYNE1 THSD7B TMED7 TRPA1 UBQLN1 UGT8 VIRMA WDR72 ZBTB35

Column: 41588_2019_564_MOESM3_ESM.xlsx-Table10-Complex_LADs-Unnamed_3
Caption: Previous reports have indicated that TADs are a largely cell-type-invariant feature of genome organization4,**1**  Supplementary Tables 1–11
Genes (36): ADAM32 ANKS1B CISD2 DNAH14 DPY19L2 FBXO4 GLDC HSD17B7 KLF7 L3MBTL4 MCTP2 MON2 MRPS22 MS4A2 NEDD1 NELL2 NMUR2 NRG3 PFN2 PLG PLPBP QKI RDH10 RNF144B SAMD5 SLC22A3 SLC28A3 SOX4 SPATS1 TBL1XR1 TMX4 TRAPPC8 VPS41 VSTM2A ZBED2 ZNF385D

Column: 41588_2019_564_MOESM3_ESM.xlsx-Table10-Complex_LADs-Unnamed_5
Caption: Previous reports have indicated that TADs are a largely cell-type-invariant feature of genome organization4,**1**  Supplementary Tables 1–11
Genes (36): AADAC ACBD3 ADAM18 AGPAT4 ANO4 ANO6 AVPR1A C6orf118 CCDC178 CCSER2 CDK13 CDKAL1 CENPE GCSAM HMGCS1 HNF4G INCENP KCNMB2 LANCL2 LARP1 MAP2 MKKS NR2F2 NRSN1 NTRK2 PBX1 PLCB4 PTPRD RAB12 SASH1 SFRP1 SYNM TBK1 TMPO TRIM42 UBE2E1
